Paper: PMC7225304
Gene lists read by software from the paper's tables and supplementary files (Rummagene). Names were converted to human gene symbols, whatever the organism studied; row order is not kept.

Column: Table_2.docx-0-Gene
Caption: CSP and TBCL comparisons and identified as the SMZL Splenic Gene Expression Signature (SSGES) (**Supplementary Table 2**)  Click here for additional data file
Genes (69): EDEM3, TBC1D5, SP100, KICS2, CEP350, YTHDC2, SIGLEC10, SETBP1, METTL14, HEATR5B, MYCBP2, SAMD9, CARF, PRAG1, ZNF763, THUMPD1, TTC13, MARF1, IL7, PDCD7, ACAA1, USP24, NCOA3, TMEM260, NAA35, PTPN6, SP140, RBBP6, WDFY4, ZNF700, ADNP2, PPP3CC, ZNF33A, CELF2, SYK, TASL, KMT2E, TEP1, ZNF430, KPNA5, MAST3, NME6, SP110, PRPF38B, FAM117B, TTBK2, DNAJB14, DUS2, HPS5, EME2, RABEP2, TRIM38, ARHGAP25, ZFP90, CHD9, DMXL1, ZBTB32, ATXN7, MICAL1, DNAH1, ZMYM5, TUBGCP6, AGO3, ERCC5, DDX51, CD80, ZNF91, NFX1, PPM1K

Column: Table_2.docx-1-Gene
Caption: CSP and TBCL comparisons and identified as the SMZL Splenic Gene Expression Signature (SSGES) (**Supplementary Table 2**)  Click here for additional data file
Genes (50): CDK15, ETNK2, EGFR, NPAS2, MKS1, MEDAG, AGPAT1, MTA2, TRPV3, ADCYAP1R1, NRIP3, FBXW10B, RARB, PRSS33, HS3ST2, SPINK2, SYT2, KRABD3, LAMA3, FMN1, PALD1, HOXC11, DCUN1D3, TCTN2, SCN3B, OR10A5, PLS1, GABRQ, ELK1, PTGFRN, NMNAT2, CD177, OR4D2, SLC18A2, MAS1, CYP4B1, CLEC1A, RTP3, ASAP3, CBX2, CDH6, BTNL3, SLC16A2, MDH1B, HOXD1, OR1J2, CORT, SLC6A13, SLC17A3, CD248

Column: fonc-10-00640.nxml--Gene; Table_5.docx-0-Antibody
Caption: concise record of the potential biological impact that these markers provided is listed within **Table 1**  Proposed biological impact of markers selected for IHC panelEME2ERCC5SETBP1USP24ZBTB32
Genes (5): ZBTB32, EME2, SETBP1, USP24, ERCC5
